Paper: PMC11231194
Gene lists read by software from the paper's tables and supplementary files (Rummagene). Names were converted to human gene symbols, whatever the organism studied; row order is not kept.

Column: Table1.xlsx-Supplementary_Table_S4-Supplementary_Table_S4_Detailed_information_on_the_rheumatoid_arthritis_pathogenic_genes
Genes (2472): A1CF, A2M, AAAS, ABCA4, ABCB1, ABCC11, ABCC2, ABCC3, ABCC4, ABCC5, ABCC6, ABCC8, ABCF1, ABCG2, ABHD6, ABO, ACACA, ACAD8, ACAN, ACE, ACKR3, ACOT7, ACOXL, ACP1, ACP5, ACR, ACSBG1, ACTA2, ACTB, ACTBL2, ACTG1, ACTG2, ACTN1, ADA, ADA2, ADAD1, ADAM10, ADAM11, ADAM15, ADAM17, ADAM8, ADAMTS12, ADAMTS3, ADAMTS4, ADAMTS5, ADAMTS7, ADAMTS9, ADAR, ADCYAP1R1, ADGRE2, ADGRE5, ADGRG1, ADI1, ADIPOQ, ADIPOR1, ADIPOR2, ADM, ADORA2A, ADORA3, ADRA1A, ADRA2B, ADRB2, ADRB3, ADRM1, AFF1, AFF3, AFP, AGBL2, AGBL3, AGER, AGPAT1, AGT, AGTR1, AGTR2, AGXT2, AHI1, AHNAK, AHR, AHSA1, AHSG, AICDA, AIF1, AIFM2, AIM2, AIMP1, AIMP2, AIRE, AKAP12, AKIRIN2, AKR1D1, AKT1, AKT2, ALB, ALCAM, ALDH1A1, ALDH1A2, ALDH1A3, ALDH2, ALOX12, ALOX15, ALOX5, ALOX5AP, ALPK1, ALPP, AMACR, AMD1, AMH, AMOT, AMPD1, ANG, ANGPT1, ANGPT2, ANGPTL4, ANKH, ANKRD55, ANO8, ANP32B, ANPEP, ANXA1, ANXA11, ANXA2, ANXA3, ANXA4, ANXA5, ANXA6, AOC1, APAF1, APC, APCS, APLN, APOA1, APOA2, APOB, APOBEC3C, APOE, APOL6, APOM, APP, APRT, AQP1, AQP9, AR, ARC, ARCN1, AREG, ARG1, ARG2, ARHGAP24, ARHGEF2, ARHGEF5, ARHGEF7, ARID5B, ARL15, ARMH1, ARPC1A, ARR3, ARRB1, ARRB2, ASAH1, ASB15, ASCC1, ASF1A, ASIC1, ASIC3, ASIP, ASPA, ASPM, ASPN, ASPSCR1, ASRGL1, ATAT1, ATF2, ATF3, ATF6B, ATF7IP, ATG16L1, ATG5, ATIC, ATM, ATN1, ATOH1, ATP1A1, ATP6V1G1, ATP6V1G2, ATP6V1H, ATR, ATRNL1, ATXN2, AURKA, AZGP1, B3GAT1, B3GNT2, B3GNT9, B4GALT1, B4GALT7, BACH2, BAG6, BAIAP2L1, BAK1, BANK1, BANP, BATF, BAX, BBC3, BCHE, BCL2, BCL2A1, BCL2L1, BCL2L11, BCL2L12, BCL2L15, BCL3, BCL6, BCR, BCS1L, BDKRB2, BDNF, BECN1, BEST1, BGLAP, BGN, BHLHE41, BIRC2, BIRC3, BIRC5, BLK, BLTP1, BLTP3A, BMAL1, BMAL2, BMP10, BMP2, BMP4, BMP5, BMP6, BMS1, BMX, BPI, BRAF, BRD1, BRD2, BRD3, BRD4, BRS3, BSG, BTG3, BTK, BTLA, BTN1A1, BTNL2, C1QTNF3, C1QTNF6, C2, C3, C3AR1, C4A, C4B, C4B_2, C5, C5AR1, C6orf47, C9orf72, CA1, CA2, CA3, CABIN1, CACNA1S, CALCR, CALCRL, CALD1, CALHM6, CALM1, CALM2, CALM3, CALR, CAMKMT, CAMP, CAPG, CAPRIN1, CAPS, CARD8, CARD9, CASC3, CASP1, CASP10, CASP12, CASP3, CASP5, CASP7, CASP8, CASR, CAST, CASTOR1, CAT, CAV1, CAV2, CAVIN2, CBLIF, CBLL2, CCDC134, CCDC88C, CCHCR1, CCK, CCL1, CCL11, CCL13, CCL14, CCL17, CCL18, CCL19, CCL2, CCL20, CCL21, CCL22, CCL23, CCL24, CCL25, CCL26, CCL27, CCL28, CCL3, CCL3L1, CCL4, CCL4L1, CCL4L2, CCL5, CCL7, CCL8, CCN1, CCN2, CCN4, CCN5, CCN6, CCNB1, CCND1, CCNG2, CCR1, CCR10, CCR2, CCR3, CCR4, CCR5, CCR6, CCR7, CCR9, CCRL2, CCT3, CD109, CD14, CD160, CD163, CD19, CD1C, CD1D, CD2, CD209, CD22, CD226, CD244, CD247, CD248, CD27, CD274, CD276, CD28, CD2AP, CD34, CD36, CD38, CD3E, CD4, CD40, CD40LG, CD44, CD46, CD47, CD48, CD5, CD55, CD58, CD59, CD6, CD63, CD68, CD69, CD70, CD74, CD79A, CD80, CD82, CD83, CD84, CD86, CD8A, CD9, CD93, CDA, CDAN1, CDC42, CDC42EP1, CDC42EP3, CDCA5, CDCP1, CDH11, CDK1, CDK2, CDK2AP2, CDK4, CDK5R1, CDK5RAP2, CDK6, CDK7, CDKAL1, CDKN1A, CDKN1B, CDKN2A, CDKN2C, CDKN2D, CDKN3, CDSN, CEACAM8, CEBPB, CEBPD, CELF2, CEMIP, CENPE, CEP70, CEP89, CFAP20DC, CFB, CFDP1, CFH, CFLAR, CFTR, CHAT, CHD7, CHEK2, CHGA, CHI3L1, CHID1, CHN2, CHP1, CHRM3, CHRNA7, CHST3, CHST4, CHUK, CIAO1, CIAO3, CIB1, CIC, CIITA, CILP, CIP2A, CIRBP, CISH, CIZ1, CLDN1, CLDN7, CLEC10A, CLEC12A, CLEC16A, CLEC1B, CLEC4A, CLEC4E, CLEC5A, CLEC6A, CLEC7A, CLIC1, CLN8, CLOCK, CLSTN2, CLTA, CLU, CLYBL, CMKLR1, CNN2, CNR1, CNR2, CNTFR, CNTN2, CNTRL, COG2, COG6, COL11A2, COL12A1, COL18A1, COL1A1, COL1A2, COL2A1, COL4A1, COL4A5, COL6A1, COL9A2, COLQ, COMMD1, COMP, COTL1, COX5A, COX8A, COXFA4L2, CP, CPA1, CPA4, CPAP, CPB1, CPB2, CPOX, CPQ, CR1, CR2, CRABP1, CRABP2, CREB1, CREB3, CREBBP, CREBRF, CREG1, CRH, CRHR1, CRHR2, CRIP3, CRIPTO, CRIPTO3, CRISP2, CRISP3, CRK, CRKL, CRP, CRYGD, CSE1L, CSF1, CSF1R, CSF2, CSF2RA, CSF3, CSF3R, CSK, CSMD3, CSNK1E, CSNK2B, CSRP3, CST3, CSTF3, CTH, CTHRC1, CTIF, CTLA4, CTNNB1, CTRB1, CTSB, CTSC, CTSD, CTSK, CTSL, CTSS, CUL1, CUL5, CUX1, CX3CL1, CX3CR1, CXADR, CXCL1, CXCL10, CXCL11, CXCL12, CXCL13, CXCL16, CXCL2, CXCL3, CXCL5, CXCL6, CXCL8, CXCL9, CXCR1, CXCR2, CXCR3, CXCR4, CXCR5, CXCR6, CYB5A, CYBA, CYBB, CYCS, CYLD, CYP17A1, CYP19A1, CYP1A1, CYP1A2, CYP21A2, CYP26A1, CYP26B1, CYP2B6, CYP2C19, CYP2D6, CYP2E1, CYP2R1, CYP3A4, CYP3A5, CYP4V2, CYP7B1, CYRIB, CYSLTR1, DAXX, DBP, DBR1, DCC, DCDC2C, DCK, DCLK3, DCLRE1C, DCTN4, DCTN6, DDA1, DDAH1, DDAH2, DDIT4, DDR1, DDR2, DDX39A, DDX39B, DDX6, DECR1, DEDD, DEF6, DEFA1, DEFA3, DEK, DENND1A, DGKQ, DGKZ, DHCR7, DHFR, DHODH, DHX16, DHX32, DHX40, DICER1, DKK1, DKK2, DKK3, DLEU7, DLG2, DLL1, DMD, DNAH8, DNAJA2, DNAJB1, DNAJB4, DNAJB6, DNAJC14, DNASE1, DNASE1L3, DNASE2, DNER, DNM1L, DNMT1, DNMT3B, DNTT, DOCK2, DOT1L, DPEP1, DPP4, DR1, DRD2, DSPP, DST, DUSP1, DUSP2, DUSP22, DUSP8, DVL2, DYRK1A, E2F2, EBAG9, EBF3, EBI3, EBNA1BP2, EBP, EDN1, EDNRA, EDNRB, EEF1A1, EFEMP1, EFEMP2, EFHC2, EFNB1, EFNB2, EGF, EGFL8, EGFR, EGLN1, EGR1, EGR2, EHMT1, EHMT2, EIF2AK2, EIF4E, EIF4EBP1, EIF4G1, ELANE, ELAVL1, ELAVL2, ELF3, ELK3, ELMO1, ELN, EMCN, EMD, ENG, ENGASE, ENHO, ENO1, ENOX1, ENPP1, ENPP2, ENTPD1, EOMES, EPAS1, EPB41L5, EPHA1, EPHA3, EPHB1, EPHB2, EPO, ERAP1, ERAP2, ERBB2, ERBB3, ERCC2, EREG, ERG, ERICH1, ERV3-1, ESR1, ESR2, ESRRB, ETFA, ETS1, ETS2, EXOC4, EXOSC1, EXT1, EZH2, F10, F2, F2R, F2RL1, F3, F9, FABP5, FADD, FADS1, FADS2, FAM107A, FAM167A, FAM53B, FAP, FAS, FASLG, FAT1, FBL, FBN1, FBXO2, FBXW8, FCER2, FCGR1A, FCGR2A, FCGR2B, FCGR2C, FCGR3A, FCGR3B, FCGRT, FCN1, FCN2, FCRL3, FCRL4, FCRLA, FGB, FGD1, FGF1, FGF13, FGF2, FGF21, FGF23, FGF4, FGF7, FGF9, FGFR1, FGFR3, FHL1, FHL2, FHL5, FIP1L1, FKBP5, FLACC1, FLG, FLNA, FLNB, FLT1, FLT3, FLT3LG, FLT4, FLVCR2, FN1, FOLR1, FOLR2, FOS, FOSB, FOSL1, FOXC1, FOXJ1, FOXJ3, FOXO1, FOXO3, FOXO4, FOXP3, FPGS, FPR1, FPR2, FRZB, FSCN1, FST, FSTL1, FSTL3, FTL, FTO, FURIN, FUT4, G0S2, G3BP1, GAB2, GABBR1, GABBR2, GABPA, GADD45A, GADD45B, GADD45GIP1, GALNT18, GAPDH, GARS1, GART, GAS6, GATA1, GATA2, GATA3, GATA4, GC, GCFC2, GCG, GCHFR, GCK, GCLC, GDAP1, GDE1, GDF11, GDF15, GDF2, GDF5, GDNF, GDPD5, GEM, GFRA1, GGCT, GGH, GGT6, GH1, GHR, GHRL, GHSR, GIN1, GIT2, GJA1, GLB1, GLCCI1, GLI1, GLP1R, GLS, GNA12, GNAQ, GNB3, GNE, GNL1, GNS, GORASP1, GP6, GPANK1, GPBAR1, GPC1, GPC5, GPER1, GPI, GPLD1, GPR15, GPR3, GPR39, GPR42, GPR65, GPRC5A, GPSM3, GPT, GPX1, GRAP2, GRB2, GREM1, GRHL3, GRIA1, GRIK4, GRK1, GRK2, GRK5, GRK6, GRN, GRP, GRPR, GSDMB, GSDME, GSK3B, GSN, GSTK1, GSTM1, GSTM2, GSTP1, GSTT1, GTF2H1, GTF2I, GTF2IRD1, GUSB, GYS1, GZMA, GZMB, GZMK, GZMM, H2BC12L, H4C1, H4C11, H4C12, H4C13, H4C14, H4C15, H4C2, H4C3, H4C4, H4C5, H4C6, H4C8, H4C9, HAGH, HAMP, HAPLN1, HARS1, HARS2, HAS1, HAS3, HAVCR1, HAVCR2, HCLS1, HCRTR1, HDAC1, HDAC3, HDAC4, HDAC5, HDAC6, HDAC9, HDC, HDGF, HECTD4, HES1, HESX1, HEXA, HEXB, HFE, HGF, HIF1A, HIP1, HIPK2, HIVEP3, HK1, HK2, HLA-A, HLA-B, HLA-C, HLA-DMA, HLA-DMB, HLA-DOA, HLA-DOB, HLA-DPA1, HLA-DPB1, HLA-DQA1, HLA-DQA2, HLA-DQB1, HLA-DQB2, HLA-DQB3, HLA-DRA, HLA-DRB1, HLA-DRB3, HLA-DRB4, HLA-DRB5, HLA-E, HLA-G, HMGA2, HMGB1, HMGB2, HMGCR, HMGN2, HMMR, HMOX1, HNRNPA2B1, HNRNPC, HNRNPDL, HOOK1, HOXB2, HOXC6, HOXD10, HOXD11, HOXD13, HOXD4, HOXD9, HP, HPGDS, HPRT1, HPSE, HRAS, HRG, HRH4, HSD11B1, HSD11B2, HSD17B6, HSD17B8, HSP90AA1, HSP90B1, HSPA14, HSPA1A, HSPA1B, HSPA1L, HSPA4, HSPA5, HSPA8, HSPB1, HSPB2, HSPB3, HSPB8, HSPBP1, HSPD1, HTD2, HTR2A, HTRA1, HYAL1, HYAL2, IAPP, IBTK, ICA1, ICAM1, ICAM3, ICOS, ICOSLG, ID1, IDO1, IDO2, IER3, IFI16, IFI27, IFI35, IFI44, IFI44L, IFIH1, IFIT1, IFIT2, IFNA1, IFNA13, IFNB1, IFNG, IFNGR1, IFNGR2, IFNL1, IFNL2, IFNLR1, IGF1, IGF1R, IGF2, IGFBP1, IGFBP3, IGFBP4, IGFBP5, IGFBP6, IGFBP7, IGH, IKBKB, IKBKE, IKZF2, IKZF3, IL10, IL10RA, IL10RB, IL11, IL11RA, IL12A, IL12B, IL12RB1, IL12RB2, IL13, IL15, IL15RA, IL16, IL17A, IL17B, IL17D, IL17F, IL17RA, IL17RC, IL17RD, IL18, IL18BP, IL18R1, IL18RAP, IL19, IL1A, IL1B, IL1R1, IL1R2, IL1RAP, IL1RAPL1, IL1RN, IL2, IL20, IL20RA, IL20RB, IL21, IL21R, IL22, IL22RA1, IL23A, IL23R, IL24, IL25, IL26, IL27, IL27RA, IL2RA, IL2RB, IL2RG, IL3, IL32, IL33, IL34, IL36B, IL37, IL38, IL4, IL4I1, IL4R, IL5, IL5RA, IL6, IL6R, IL6ST, IL7, IL7R, IL9, IL9R, ILF3, IMPACT, INHBA, INPP5D, INS, INSR, INSRR, INTS4, IP6K3, IRAK1, IRAK2, IRAK3, IRAK4, IRF1, IRF3, IRF4, IRF5, IRF8, IRS1, IRX1, IRX5, ISG15, ISG20, ISL1, ISYNA1, ITCH, ITGA1, ITGA2, ITGA2B, ITGA4, ITGA5, ITGA6, ITGA9, ITGAE, ITGAL, ITGAM, ITGAV, ITGAX, ITGB1, ITGB2, ITIH1, ITIH4, ITPA, ITPR2, ITPR3, ITSN1, IVNS1ABP, JAG1, JAK1, JAK2, JAK3, JAM2, JAM3, JAZF1, JTB, JUN, JUNB, JUND, KANK4, KAT2A, KAT5, KAT7, KCNA4, KCNIP3, KCNMA1, KCNQ1, KDM6A, KDM6B, KDR, KEAP1, KHDRBS1, KHSRP, KIDINS220, KIF26B, KIF5A, KIFBP, KIR2DL1, KIR2DL2, KIR2DL3, KIR2DL5A, KIR2DL5B, KIR2DS1, KIR2DS2, KIR2DS3, KIR2DS4, KIR2DS5, KIR3DL1, KIR3DL2, KIR3DS1, KIT, KITLG, KL, KLF12, KLF2, KLF4, KLF6, KLK1, KLK3, KLRB1, KLRC1, KLRC2, KLRC4-KLRK1, KLRD1, KLRK1, KMT2A, KNG1, KPNA1, KPNA2, KRIT1, KRT13, KRT16, KRT20, KRT5, KRT7, KRT8, KRTAP5-9, KYNU, LACC1, LAG3, LAIR1, LAIR2, LAMA3, LAMP3, LAMTOR2, LANCL1, LAT, LBH, LBP, LBR, LCAT, LCE3B, LCE3C, LCK, LCN2, LDLR, LECT2, LEP, LGALS1, LGALS2, LGALS3, LGALS3BP, LGALS8, LGALS9, LHX2, LIF, LIFR, LIG4, LILRA1, LILRA2, LILRA3, LILRB1, LILRB2, LILRB3, LINC02210-CRHR1, LMLN, LMNA, LNPEP, LOC102723407, LOC102724334, LOC102724971, LOC102725035, LOC107987462, LONP1, LOX, LOXL2, LPA, LPAR1, LPAR2, LPAR3, LPIN2, LPP, LRAT, LRBA, LRG1, LRIG1, LRIT1, LRP1, LRP2, LRP5, LRP6, LRPAP1, LRPPRC, LRRC18, LRRC31, LSP1, LST1, LTA, LTB, LTB4R, LTB4R2, LTBR, LVRN, LY6G5B, LY6G5C, LY6G6C, LY6G6D, LY6G6F, LY96, LYVE1, LYZ, MAB21L2, MACIR, MAGEE1, MAGI3, MAL, MALT1, MANF, MAP1LC3A, MAP1LC3B, MAP2K1, MAP2K4, MAP2K7, MAP3K11, MAP3K2, MAP3K3, MAP3K4, MAP3K5, MAP3K7, MAP4K3, MAPK1, MAPK10, MAPK13, MAPK14, MAPK3, MAPK8, MAPK9, MAPT, MARCHF1, MARCKS, MARCO, MARF1, MARK1, MARK2, MAS1, MASP1, MASP2, MAST3, MBD2, MBD4, MBL2, MBNL1, MBP, MCAM, MCCD1, MCL1, MDC1, MDGA2, MDK, MDM2, MDM4, MECOM, MECP2, MEFV, MERTK, MET, METTL3, MFAP1, MFAP4, MGARP, MGAT5, MIA, MIA3, MIB1, MICA, MICB, MIF, MINDY4, MIP, MITF, MKI67, MMEL1, MMP1, MMP10, MMP12, MMP13, MMP14, MMP15, MMP16, MMP17, MMP19, MMP2, MMP20, MMP25, MMP3, MMP7, MMP8, MMP9, MMRN1, MNAT1, MOBP, MOG, MOK, MON2, MOS, MPG, MPIG6B, MPO, MPP1, MRC1, MRE11, MRPL17, MS4A1, MSC, MSH2, MSH3, MSH5, MSH6, MSI1, MSMB, MSRA, MST1, MSTN, MT-CO1, MT-CO2, MT-ND1, MTA1, MTDH, MTF1, MTHFR, MTMR3, MTNR1B, MTOR, MTR, MTRR, MTX1, MUC1, MUC17, MUC2, MUC22, MUC3A, MUC3B, MUC4, MUC5AC, MUC5B, MUCL3, MUL1, MUTYH, MX1, MYBBP1A, MYC, MYCN, MYD88, MYDGF, MYO18B, MYO9B, N4BP1, NAA10, NAA25, NADSYN1, NAF1, NAMPT, NAT10, NAT2, NAV2, NBN, NCAM1, NCF1, NCF2, NCF4, NCKIPSD, NCOA1, NCOA3, NCOA5, NCOR1, NCOR2, NCR3, NDEL1, NDST1, NDUFA13, NDUFA7, NDUFS3, NEBL, NECAB2, NEDD9, NELFCD, NELFE, NELL1, NEU1, NEU3, NFAT5, NFATC1, NFATC2, NFE2L2, NFIA, NFIL3, NFKB1, NFKBIA, NFKBIB, NFKBIE, NFKBIL1, NFYA, NGF, NHS, NKAP, NKAPL, NKX2-1, NLRC3, NLRC5, NLRP1, NLRP2, NLRP3, NLRP6, NLRX1, NME1, NMNAT3, NMT1, NNAT, NOD1, NOD2, NONO, NOS1, NOS2, NOS3, NOTCH1, NOTCH3, NOTCH4, NOX4, NPAS2, NPC2, NPPA, NPPB, NPSR1, NQO1, NR1I2, NR1I3, NR1I4, NR2C2, NR2F1, NR3C1, NR4A1, NR4A2, NR4A3, NRM, NRP1, NRSN1, NT5E, NTN1, NTRK1, NUCB2, NUMB, NUP62, NUP88, NXF1, OAZ1, OCLN, ODC1, ODF1, OGG1, OLIG3, OLR1, OPN1LW, OPRK1, OR12D3, OR2AG1, OR2H2, OR5V1, ORAI1, ORMDL3, OS9, OSCAR, OSCP1, OSM, OSMR, OXA1L, P2RX1, P2RX2, P2RX3, P2RX4, P2RX5, P2RX6, P2RX7, P2RY1, P2RY11, P2RY12, P2RY2, P4HB, PADI2, PADI3, PADI4, PADI6, PAEP, PAG1, PAK1, PAK3, PAM, PAPOLA, PARD6A, PARP1, PARP2, PARP9, PAX5, PBOV1, PBX2, PCBP1, PCBP4, PCDH15, PCLAF, PCNA, PCNP, PCSK1, PCSK6, PCSK9, PCYT1A, PDC, PDCD1, PDCD1LG2, PDCD5, PDE2A, PDE3A, PDE4A, PDE4D, PDE7A, PDGFD, PDGFRA, PDIA3, PDK1, PDLIM3, PDLIM7, PDPK1, PDPN, PDS5A, PEBP1, PECAM1, PELP1, PER2, PER3, PF4, PFKFB3, PGBD1, PGF, PGK1, PGLYRP1, PGM1, PGR, PHACTR3, PHEX, PHF19, PHLDB1, PHRF1, PHTF1, PI3, PIEZO1, PIGR, PIK3CA, PIK3CB, PIK3CD, PIK3CG, PIK3R2, PIK3R3, PIM1, PIM2, PIN1, PIR, PITX2, PIWIL1, PIWIL2, PIWIL4, PKD1, PKD2L1, PKN1, PLA2G10, PLA2G1B, PLA2G2A, PLA2G4A, PLAAT4, PLAT, PLAU, PLAUR, PLB1, PLCG2, PLCL1, PLCL2, PLD1, PLD3, PLD4, PLEK, PLEKHO1, PLG, PLK1, PLK3, PLTP, PML, PNPLA2, POLD1, POLDIP2, POLG2, POMC, PON1, PON2, POSTN, POT1, POTEF, POTEM, POU2AF1, POU2F1, POU2F2, POU3F1, POU5F1, PPAN, PPAN-P2RY11, PPARA, PPARG, PPARGC1B, PPBP, PPCDC, PPIA, PPIG, PPIL4, PPM1A, PPM1D, PPP1R10, PPP1R11, PPP1R12C, PPP1R15A, PPP1R1A, PPP1R2C, PPT2, PRAM1, PRAP1, PRCP, PRDM1, PRDM10, PRDM16, PRDM8, PRDX2, PRDX5, PRDX6, PRELP, PRF1, PRG4, PRICKLE2, PRKAR1A, PRKCA, PRKCB, PRKCH, PRKCQ, PRKCZ, PRKN, PRL, PRMT1, PRMT5, PROC, PROM1, PROP1, PRORP, PRR12, PRR5L, PRRC2A, PRRT1, PRRT2, PRSS2, PRSS55, PRTN3, PSEN1, PSG5, PSIP1, PSMA4, PSMB5, PSMB6, PSMB8, PSMB9, PSMD12, PSMD7, PSMD9, PSMG1, PSORS1C1, PSTPIP1, PTBP1, PTCH1, PTEN, PTGER2, PTGER4, PTGES, PTGS1, PTGS2, PTH, PTHLH, PTK2, PTK2B, PTMA, PTN, PTPN11, PTPN14, PTPN2, PTPN22, PTPRC, PTPRJ, PTPRK, PTPRU, PTX3, PUF60, PXK, PYCARD, PYDC1, QPCT, QPCTL, QTGAL, RAB14, RAB27A, RAB40B, RAB8A, RABEP1, RABEPK, RABGEF1, RAC1, RAC2, RAD51B, RAF1, RAG1, RAG2, RAMP2, RAP1A, RAP2A, RAPH1, RARA, RARB, RARG, RARRES2, RASGRP1, RASGRP2, RASL12, RAVER1, RB1, RBFOX1, RBM45, RBP2, RBP3, RBP4, RBPJ, RCAN1, RCAN3, RCHY1, RDX, RECK, REG1A, REL, RELA, REM1, REN, RET, RETN, REV3L, REXO1, RFC1, RGCC, RGMB, RGS1, RGS12, RHBDF2, RHCE, RHO, RIMS2, RIPK1, RIPOR2, RIT2, RMC1, RMDN1, RMDN2, RMDN3, RMI2, RNASE1, RNASE2, RNASE3, RNASEH2B, RNF19A, RNF2, RNF5, RO60, ROBO1, ROBO3, ROPN1L, RORA, RORC, ROS1, RPL17, RPL17-C18orf32, RPL37A, RPP14, RPP21, RPS18, RPS19, RPS4X, RPS6KA3, RPS6KA4, RPS6KA5, RPSA, RRAS, RRM2, RSBN1, RSPO2, RTKN2, RTL1, RUNX1, RUNX2, RXRA, RYR1, S100A1, S100A10, S100A11, S100A12, S100A4, S100A8, S100A9, S100B, S1PR1, S1PR2, S1PR3, SAA1, SAA2, SAA4, SAAL1, SACM1L, SAG, SAMD9, SAPCD1, SAR1A, SARDH, SAT1, SATB2, SCD, SCD5, SCG2, SCLY, SCO2, SDC1, SDC2, SDC3, SDC4, SDF2L1, SEC14L2, SELE, SELENOS, SELL, SELP, SEMA3A, SEMA3C, SEMA4A, SEMA4D, SEMA6A, SEMA6B, SEMA7A, SENP1, SERPINA1, SERPINA3, SERPINB2, SERPINC1, SERPINE1, SERPINF1, SERPINF2, SERPINH1, SESN2, SETD2, SETMAR, SF3B6, SFRP1, SFRP2, SFRP4, SFRP5, SFTA2, SFTPA2, SFTPD, SGCA, SGCG, SGCZ, SGSM3, SH2B3, SH2D1A, SH2D2A, SH3BP2, SH3BP4, SH3PXD2A, SHBG, SHCBP1, SHH, SIAE, SIGIRR, SIGLEC1, SIGLEC7, SIGLEC9, SIK1, SIRPA, SIRT1, SIRT6, SKIC2, SLAMF1, SLC11A1, SLC12A9, SLC14A2, SLC16A3, SLC16A4, SLC17A2, SLC17A4, SLC17A5, SLC19A1, SLC22A1, SLC22A2, SLC22A4, SLC22A5, SLC25A12, SLC26A2, SLC28A2, SLC2A1, SLC2A3, SLC38A1, SLC3A2, SLC40A1, SLC44A4, SLC46A1, SLC52A1, SLC52A2, SLC5A5, SLC5A7, SLC60A2, SLC6A11, SLC6A2, SLC7A4, SLC7A5, SLC7A9, SLC8A3, SLCO1C1, SLCO6A1, SLIT3, SLPI, SLURP1, SMAD1, SMAD3, SMAD7, SMG1, SMG7, SMIM40, SMO, SMOX, SMPD1, SMR3A, SMS, SMTNL2, SMUG1, SNAI1, SNAI2, SNAPIN, SNCA, SNW1, SOAT1, SOCS1, SOCS2, SOCS3, SOD1, SOD2, SOD3, SOST, SOX4, SOX5, SP1, SPA17, SPAG11A, SPAG11B, SPAG16, SPARC, SPATA2, SPESP1, SPG7, SPHK1, SPHK2, SPP1, SPR, SPRED2, SPRY1, SPRY2, SPSB1, SPZ1, SQSTM1, SRC, SRF, SRGAP1, SRL, SRP54, SRSF11, SRY, SSB, SSRP1, SST, SSTR4, ST6GAL1, ST6GALNAC5, STAG1, STAT1, STAT3, STAT4, STAT5A, STAT5B, STAT6, STATH, STC2, STEAP4, STIM1, STRA6, STS, STXBP6, SUB1, SULT2A1, SUMO1, SUMO2, SUMO3, SUMO4, SUOX, SUPT20H, SYBU, SYNGAP1, SYNGR1, SYNM, SYT1, SYVN1, TAB2, TAC1, TAC4, TACR1, TACR2, TACR3, TADA1, TAGAP, TAGLN, TAL1, TAP1, TAP2, TAPBP, TARP, TAT, TAX1BP3, TBC1D9, TBCA, TBPL1, TBX1, TBX21, TBX3, TBX5, TBXAS1, TCEA1, TCF19, TCF3, TCF7L2, TCN2, TCP11L1, TEC, TEF, TEK, TELO2, TEP1, TERF2, TERF2IP, TERT, TESPA1, TET1, TF, TFDP1, TFEB, TFF1, TFF2, TFF3, TFPI2, TG, TGFA, TGFB1, TGFB2, TGFB3, TGFBI, TGFBR1, TGIF1, TGM2, THBD, THBS1, THEMIS, THNSL2, THOP1, THY1, TIA1, TICAM2, TIE1, TIGIT, TIMD4, TIMELESS, TIMMDC1, TIMP1, TIMP2, TIMP3, TINAGL1, TIPE2, TIRAP, TLE3, TLR1, TLR10, TLR2, TLR3, TLR4, TLR5, TLR7, TLR8, TLR9, TM7SF2, TMED2, TMED7, TMED7-TICAM2, TMEM147, TMEM158, TMEM179, TMEM187, TMEM235, TMEM60, TMPO, TMPRSS13, TNC, TNF, TNFAIP2, TNFAIP3, TNFRSF10A, TNFRSF10B, TNFRSF11A, TNFRSF11B, TNFRSF12A, TNFRSF13B, TNFRSF13C, TNFRSF14, TNFRSF17, TNFRSF18, TNFRSF1A, TNFRSF1B, TNFRSF25, TNFRSF4, TNFRSF6B, TNFRSF8, TNFRSF9, TNFSF10, TNFSF11, TNFSF12, TNFSF12-TNFSF13, TNFSF13, TNFSF13B, TNFSF14, TNFSF15, TNFSF4, TNFSF9, TNIP1, TNIP3, TNNC1, TNNI3, TNPO3, TNXB, TP53, TP63, TP73, TPD52, TPH2, TPI1, TPMT, TPO, TPP1, TPPP, TPSAB1, TPT1, TRA, TRAF1, TRAF3, TRAF3IP2, TRAF5, TRAF6, TRB, TRD, TREH, TREM1, TREM2, TREX1, TRG, TRIM10, TRIM13, TRIM15, TRIM21, TRIM26, TRIM3, TRIM31, TRIM39, TRIM39-RPP21, TRIM40, TRPC1, TRPC5, TRPM2, TRPM3, TRPS1, TRPV1, TRPV2, TRPV4, TSBP1, TSC22D3, TSLP, TSPAN5, TSPO, TTC38, TTN, TTR, TXN, TXNDC5, TXNIP, TXNRD1, TYK2, TYMP, TYMS, TYRO3, TYROBP, TYRP1, UBASH3A, UBASH3B, UBE2L3, UBE2N, UBL5, UBTF, UCN, UCN2, UCN3, UCP2, UGCG, UGT1A1, UGT1A10, UGT1A4, UGT1A6, UGT1A7, UGT1A8, UHRF1, UNC13D, UNC5B, UNC5C, UNG, UPK3B, UQCC2, UQCRFS1, URI1, USO1, UTRN, UTS2R, VARS1, VARS2, VAV1, VCAM1, VDAC1, VDR, VEGFA, VEGFC, VEGFD, VIL1, VIM, VIP, VIPR1, VPREB1, VPS37C, VPS51, VPS52, VSIG4, VSTM1, VTCN1, VTN, VWA7, VWF, WARS1, WARS2, WDFY4, WDR11, WDR26, WDR27, WHR1, WIF1, WNK1, WNT1, WNT10B, WNT16, WNT3, WNT5A, XBP1, XCL1, XIAP, XPR1, XRCC1, XRCC4, YAP1, YME1L1, YWHAZ, YY1, ZAP70, ZBTB16, ZBTB38, ZBTB7A, ZBTB7C, ZC3H12A, ZC3HC1, ZCCHC2, ZDHHC2, ZFP36, ZFP36L1, ZFP42, ZFYVE9, ZGLP1, ZKSCAN4, ZMIZ1, ZNF175, ZNF292, ZNF302, ZNF334, ZNF391, ZNF423, ZNF469, ZNF595, ZNF644, ZNF679, ZNRD2, ZPBP2, ZSCAN26
